Paper: PMC4658549
Gene lists read by software from the paper's tables and supplementary files (Rummagene). Names were converted to human gene symbols, whatever the organism studied; row order is not kept.

Column: srep17280.nxml--Genes
Caption: values were calculated following the 2 −ΔΔ Ct method54. Primer sequences are listed in **Table 3**  Genes and their primer sequences from qRT-PCRFHL2PTENMTUS1SIRT1PI3KEGFRWHSC1BCL-XLRAFEGFERKERBB2TGFB1TGFB2EBP1E2F1Bmi1CDKN2AGADPH
Genes (14): CDKN2A, E2F1, EGF, EGFR, ERBB2, FHL2, MTUS1, NSD2, PA2G4, PTEN, SIRT1, TGFB1, TGFB2, ZHX2
